Paper: PMC7093124
Gene lists read by software from the paper's tables and supplementary files (Rummagene). Names were converted to human gene symbols, whatever the organism studied; row order is not kept.

Column: IAI.00629-19-sd001.xlsx-Table_S3A_B-Unnamed_17
Caption: Supplemental file 1
Genes (13): CCL18, CCL2, CXCL8, IDO1, IL19, IL23A, IL6, MMP7, MMP9, MUC7, PDGFB, S100A4, S100A7
